Paper: PMC9114646
Source: Rummagene, which extracts columns of genes from supplementary tables. Genes are given as human symbols even where the study used another organism, and not in the table's order.

Column: DataSheet15.xlsx-Sheet1-gene; DataSheet14.xlsx-Sheet1-gene
Caption: Click here for additional data file
Genes (96): AADAC, ADH1B, ASPM, ATP13A4, AUNIP, CD1A, CD1C, CD1E, CD207, CDC25A, CDCA3, CDKN3, CENPA, CENPE, CENPI, CFAP221, CFAP276, CFAP90, CFTR, CHIA, CIMIP1, CKAP2L, CLDN18, CLDN6, CLSPN, CPB2, CPS1, CX3CR1, CYP4B1, DDIAS, DEPDC1, DEPDC1B, DIRAS3, DLGAP5, DMBT1, ENPP3, ERN2, ESPL1, EXO1, FAM81B, FCER1A, FGB, FOXM1, GGTLC1, GINS4, GKN2, GLB1L3, HABP2, HJURP, HLF, IGF2BP3, IL37, KIF14, KIF18B, KIF23, LRRC31, LY6K, MACROD2, MAGEA3, MCM10, MS4A8, MYBPHL, MYEOV, NCAPG, NEIL3, NEK2, NPW, NR0B2, NUF2, OIP5, ORC1, PBK, PEBP4, PIMREG, PLA2G1B, PRSS12, RASGRF1, RSPO3, SCGB2A1, SCTR, SERPIND1, SGO1, SHISA3, SKA1, SKA3, SLC46A2, SPATA18, SPINK5, SPMIP6, SULT1C2, TMEM190, TROAP, TTK, VEGFD, ZBTB7C, ZNF385B

Column: DataSheet14.xlsx-Sheet2-Gene_symbol
Caption: Click here for additional data file
Genes (518): ABCB4, ABCB9, ACAP1, ACHE, ACP5, ADAM28, ADAMDEC1, ADAMTS3, ADGRE1, ADGRE2, ADGRE3, ADGRG3, ADRB2, AIF1, AIM2, ALOX15, ALOX5, AMPD1, ANGPT4, ANKRD55, APOBEC3A, APOBEC3G, APOL3, APOL6, AQP9, ARHGAP22, ARRB1, ASGR1, ASGR2, ATP8B4, AZU1, BACH2, BANK1, BARX2, BCL11B, BCL2A1, BCL7A, BEND5, BFSP1, BHLHE41, BIRC3, BLK, BMP2K, BPI, BRAF, BRSK2, BST1, BTNL8, C1orf54, C3AR1, C5AR1, C5AR2, CA8, CAMP, CASP5, CCDC102B, CCL1, CCL13, CCL14, CCL17, CCL18, CCL19, CCL20, CCL22, CCL23, CCL4, CCL5, CCL7, CCL8, CCND2, CCR10, CCR2, CCR3, CCR5, CCR6, CCR7, CD160, CD180, CD19, CD1A, CD1B, CD1C, CD1D, CD1E, CD2, CD209, CD22, CD244, CD247, CD27, CD28, CD300A, CD33, CD37, CD38, CD3D, CD3E, CD3G, CD4, CD40, CD40LG, CD5, CD6, CD68, CD69, CD7, CD70, CD72, CD79A, CD79B, CD80, CD86, CD8A, CD8B, CD96, CDA, CDC25A, CDH12, CDHR1, CDK6, CEACAM3, CEACAM8, CEMP1, CFP, CHI3L1, CHI3L2, CHST15, CHST7, CLC, CLEC10A, CLEC2D, CLEC4A, CLEC7A, CLIC2, CMA1, CMKLR2, COL8A2, COLQ, CPA3, CR2, CREB5, CRISP3, CRTAM, CRYBB1, CSF1, CSF2, CSF3R, CST7, CTLA4, CTSG, CTSW, CXCL10, CXCL11, CXCL13, CXCL3, CXCL5, CXCL9, CXCR1, CXCR2, CXCR5, CXCR6, CYP27A1, CYP27B1, DACH1, DAPK2, DCSTAMP, DEFA4, DENND5B, DEPDC5, DGKA, DHRS11, DHX58, DPEP2, DPP4, DSC1, DUSP2, EAF2, EBI3, EFNA5, EGR2, ELANE, EPB41, EPHA1, EPN2, ETS1, ETV3, FAM124B, FAM174B, FASLG, FBXL8, FCER1A, FCER2, FCGR2B, FCGR3B, FCMR, FCN1, FCRL2, FES, FFAR2, FLT3LG, FLVCR2, FOSB, FOXP3, FPR1, FPR2, FPR3, FRK, FRMD4A, FRMD8, FZD2, FZD3, GAL3ST4, GALR1, GASK1B, GFI1, GGT5, GIPR, GNG7, GNLY, GPC4, GPR171, GPR18, GPR183, GPR19, GPR25, GPR65, GRAP2, GSTT1, GYPE, GZMA, GZMB, GZMH, GZMK, GZMM, H2AC8, HAL, HCK, HDC, HESX1, HHEX, HIC1, HK3, HLA-DOB, HLA-DQA1, HNMT, HOXA1, HPGDS, HPSE, HRH1, HSPA6, HTR2B, ICA1, ICOS, IDO1, IFI44L, IFNA10, IFNG, IGSF6, IL12B, IL12RB2, IL17A, IL18R1, IL18RAP, IL1A, IL1B, IL21, IL26, IL2RA, IL2RB, IL3, IL33R, IL4, IL4R, IL5, IL5RA, IL7, IL7R, IL9, INKA2, IRAG2, IRF8, ITK, KCNA3, KCNG2, KIR2DL1, KIR2DL4, KIR2DS4, KIR3DL2, KIRREL1, KLRB1, KLRC3, KLRC4, KLRD1, KLRF1, KLRG1, KLRK1, KYNU, LAG3, LAIR2, LAMP3, LAT, LCK, LEF1, LHCGR, LILRA2, LILRA3, LILRA4, LILRB2, LIME1, LST1, LTA, LTB, LTC4S, LY86, LY9, MACF1, MAGEA11, MAK, MAN1A1, MANEA, MAP3K13, MAP4K1, MAP4K2, MAP9, MARCO, MAST1, MBL2, MEFV, MEP1A, MGAM, MICAL3, MMP12, MMP25, MMP9, MNDA, MROH7, MS4A1, MS4A2, MS4A3, MS4A6A, MSC, MXD1, MYB, MZB1, NAALADL1, NCF2, NCOR2, NCR3, NFE2, NIPSNAP3B, NKG7, NLRP3, NMBR, NME8, NOD2, NOX3, NPAS1, NPIPB15, NPL, NR4A3, NTN3, NTRK1, ORC1, OSM, P2RX1, P2RX5, P2RY10, P2RY13, P2RY14, P2RY2, PADI4, PAQR5, PASK, PAX7, PBXIP1, PCDHA5, PDCD1, PDCD1LG2, PDE6C, PDK1, PGGHG, PGLYRP1, PIK3IP1, PKD2L2, PLA1A, PLA2G7, PLCH2, PLEKHF1, PLEKHG3, PMCH, PNOC, PPBP, PPFIBP1, PRF1, PRG2, PRR5L, PSG2, PTGDR, PTGER2, PTGIR, PTPRCAP, PTPRG, PVRIG, QPCT, RAB27B, RADX, RALGPS2, RASA3, RASGRP2, RASGRP3, RASSF4, RCAN3, REN, RENBP, REPS2, RGS1, RGS13, RIPOR2, RNASE2, RNASE6, RPL10L, RRP12, RRP9, RSAD2, RUBCNL, RYR1, S100A12, S1PR5, SAMSN1, SCN9A, SEC31B, SELL, SEPTIN5, SEPTIN8, SERGEF, SH2D1A, SIGLEC1, SIK1, SIRPG, SIT1, SKA1, SKAP1, SLAMF1, SLAMF8, SLC12A1, SLC12A8, SLC15A3, SLC2A6, SLC7A10, SLCO5A1, SMPD3, SMPDL3B, SOCS1, SP140, SPAG4, SPIB, SPOCK2, SSX1, ST3GAL6, ST6GALNAC4, ST8SIA1, STAP1, STEAP4, STXBP6, TBX21, TCF7, TCL1A, TEC, TEP1, TGM5, TLR2, TLR7, TLR8, TMEM156, TMEM255A, TNFAIP6, TNFRSF10C, TNFRSF11A, TNFRSF13B, TNFRSF17, TNFRSF4, TNFSF14, TNIP3, TOP6BL, TPSAB1, TRAF4, TRAT1, TREM1, TREM2, TREML2, TRIB2, TRPM4, TRPM6, TSHR, TTC38, TXK, TYR, UBASH3A, UGT1A8, UGT2B17, UPK3A, VILL, VNN1, VNN2, VPREB3, WNT5B, WNT7A, ZAP70, ZBP1, ZBTB10, ZBTB32, ZFP36L2, ZNF135, ZNF165, ZNF222, ZNF286A, ZNF324, ZNF442

Column: DataSheet3.xlsx-Sheet1-Genes; DataSheet2.xlsx-Sheet1-Gene
Caption: Click here for additional data file
Genes (18): FRMD6, LATS1, LATS2, MOB1A, MOB1B, NF2, SAV1, STK3, STK4, TAOK1, TAOK2, TAOK3, TEAD1, TEAD2, TEAD3, TEAD4, WWC1, YAP1

Column: DataSheet7.xlsx-Sheet1-id
Caption: Click here for additional data file
Genes (73): ABCC2, ADH1B, ANLN, ATP13A4, AURKA, AURKB, BIRC5, BUB1B, C16orf89, C4BPA, C7, CACNA2D2, CCNA2, CCNB2, CDC20, CDC45, CDC6, CDCA3, CDCA5, CDT1, CENPA, CENPF, CEP55, CHRDL1, CPS1, CYP24A1, CYP4B1, DLGAP5, DMBT1, EXO1, FCER1A, FOLR1, FOXM1, GGTLC1, HABP2, HJURP, HLF, HMGA1, KIF18B, KIF23, KIF2C, KIF4A, KIFC1, KRT6A, MELK, MKI67, MYBL2, NAPSA, NEK2, NUF2, PEBP4, PGC, PIGR, PLA2G1B, PLK1, PRR11, RHOV, RRM2, SACK1D, SAPCD2, SCGB1A1, SCGB3A1, SCGB3A2, SFTPB, SFTPC, SFTPD, SKA1, SLC34A2, TPX2, TRIP13, TROAP, UBE2C, VSIG2

Column: DataSheet6.xlsx-Sheet1-gene
Caption: Click here for additional data file
Genes (82): ABCC2, ADH1B, AGR3, ALOX15B, ANLN, ATP13A4, AURKA, AURKB, BIRC5, BMP3, BUB1B, C16orf89, C4BPA, C7, CACNA2D2, CCNA2, CCNB2, CDC20, CDC45, CDC6, CDCA3, CDCA5, CDT1, CENPA, CENPF, CEP55, CHRDL1, CPS1, CXCL14, CYP24A1, CYP4B1, DLGAP5, DMBT1, EXO1, FCER1A, FOLR1, FOXM1, GAL, GGTLC1, HABP2, HJURP, HLF, HMGA1, KIF18B, KIF23, KIF2C, KIF4A, KIFC1, KRT6A, MELK, MKI67, MYBL2, NAPSA, NEK2, NUF2, PEBP4, PGC, PIGR, PLA2G1B, PLK1, PRR11, RHOV, RRM2, SACK1D, SAPCD2, SCGB1A1, SCGB3A1, SCGB3A2, SCTR, SFTPA1, SFTPA2, SFTPB, SFTPC, SFTPD, SKA1, SLC34A2, TPX2, TRIP13, TROAP, UBE2C, UCHL1, VSIG2

Column: DataSheet1.xlsx-Sheet1-gene_symbol
Caption: Click here for additional data file
Genes (39): ANLN, CD274, CFTR, CPS1, CTLA4, HAVCR2, HLA-A, HLA-B, HLA-C, HLA-DMA, HLA-DMB, HLA-DPA1, HLA-DPB1, HLA-DQA1, HLA-DQB1, HLA-DRA, HLA-DRB1, HLA-E, HLA-F, HLA-G, KRT6A, LAG3, LATS1, LATS2, MOB1B, PDCD1, PDCD1LG2, PLA2G1B, RHOV, SAV1, SIGLEC15, STK4, TAOK2, TAOK3, TAP1, TEAD1, TEAD4, TIGIT, WWC1

Column: DataSheet5.xlsx-Sheet1-gene
Caption: Click here for additional data file
Genes (102): ABCC2, ADH1B, AGR3, AKR1C2, ALOX15B, ANLN, APOD, AQP5, ATP13A4, AURKA, AURKB, BIRC5, BMP3, BUB1B, C16orf89, C4BPA, C7, CACNA2D2, CCNA2, CCNB2, CD207, CDC20, CDC45, CDC6, CDCA3, CDCA5, CDT1, CENPA, CENPF, CEP55, CHRDL1, CLDN2, CPS1, CRYM, CTSE, CXCL14, CXCL17, CYP24A1, CYP4B1, CYP4X1, DLGAP5, DMBT1, EXO1, FCER1A, FCGBP, FMO5, FOLR1, FOSL1, FOXM1, GAL, GGT6, GGTLC1, GJB1, HABP2, HJURP, HLF, HMGA1, KIF18B, KIF23, KIF2C, KIF4A, KIFC1, KRT6A, LRRC31, MELK, MKI67, MYBL2, NAPSA, NEK2, NUF2, PCP4L1, PEBP4, PGC, PIGR, PLA2G1B, PLK1, PPP1R1B, PRR11, RHOV, RRM2, SACK1D, SAPCD2, SCGB1A1, SCGB3A1, SCGB3A2, SCTR, SFTPA1, SFTPA2, SFTPB, SFTPC, SFTPD, SKA1, SLC34A2, SLC60A1, STC2, TEAD4, TPX2, TRIP13, TROAP, UBE2C, UCHL1, VSIG2
